Paper: PMC11835374
Gene lists read by software from the paper's tables and supplementary files (Rummagene). Names were converted to human gene symbols, whatever the organism studied; row order is not kept.

Column: NIHMS2025373-supplement-2.xlsx-Proteins-Gene_Symbol
Genes (615): A2M, ABCA10, ABHD2, ABI3BP, ACAN, ACE, ACLY, ACO2, ACTA1, ACTB, ACTN1, ACTN4, ACTR1A, ACTR2, ACTR3, ADAMTS1, ADH5, AEBP1, AFM, AFP, AGRN, AHNAK, AHNAK2, AHSG, AIDA, AKR7A2, ALB, ALCAM, ALDOA, ALDOB, ALDOC, AMY2A, ANGPTL2, ANPEP, ANXA1, ANXA11, ANXA2, ANXA4, ANXA5, ANXA6, ANXA7, AOC3, AP2A1, AP2B1, APCDD1L, APCS, APMAP, APOA1, APOA4, APOA5, APOB, APOC3, APOE, APOH, APOM, ARF1, ARF4, ARHGAP1, ARHGAP20, ARHGAP35, ARHGDIA, ARPC1B, ARPC2, ATIC, ATL3, ATP1A1, ATP1A4, ATP1B3, ATP2A1, ATP2A3, ATP2B1, ATP2B3, ATP2B4, ATP5F1B, ATP6V1A, ATP6V1B2, ATP7B, ATRN, AZGP1, B2M, BASP1, BMS1, BRCA2, BRD9, BSG, C12orf75, C1QTNF3, C1R, C1S, C2, C3, C4BPA, C5, C8B, C9, CALR, CAMK2D, CAND1, CANX, CAP1, CAPN2, CAPNS1, CAPZA1, CAPZB, CAV1, CCBE1, CCT4, CCT8, CD109, CD248, CD276, CD44, CD46, CD47, CD59, CD63, CD81, CD82, CD9, CDC42, CFB, CFH, CFI, CFL1, CHPF2, CLDN11, CLEC11A, CLEC3B, CLIC1, CLIC4, CLSTN1, CLTC, CLU, CNP, COCH, COL10A1, COL11A1, COL12A1, COL15A1, COL18A1, COL1A1, COL1A2, COL23A1, COL2A1, COL3A1, COL5A2, COL6A1, COL6A2, COL6A3, COL7A1, CORO1C, CP, CPA6, CPB2, CPN1, CPNE3, CRABP2, CSF1, CSMD3, CTHRC1, CTNNA1, CTSB, CTSD, CTSK, CUL5, CUTA, CYB5R3, DCD, DCN, DCT, DDAH2, DKK3, DMBT1, DNAH8, DPP4, DPYS, DPYSL2, DSG1, DSP, DYNC1H1, DYNC2H1, ECM1, EDIL3, EEF1A1, EEF1G, EEF2, EFEMP1, EFEMP2, EGFR, EHD1, EHD2, EIF2AK4, EMILIN1, EMILIN2, ENG, ENO1, ENO3, EPB41L1, EPB41L2, EPB41L3, ESYT1, EXOC4, F10, F2, F5, F9, FABP3, FANCM, FAP, FARP1, FASN, FBLN1, FBLN2, FBLN5, FBN1, FBN2, FEN1, FGB, FH, FKBP1A, FLG2, FLNA, FLNC, FMOD, FN1, FRMPD1, FSCN1, FSTL1, FTH1, G6PD, GABPB2, GANAB, GAPDH, GBE1, GC, GDI2, GGH, GJA1, GLIPR2, GLO1, GNA12, GNAI2, GNAI3, GNAS, GNB1, GNB2, GNB4, GNG12, GOLM1, GPC1, GPI, GPNMB, GREM1, GRN, GSN, GSTO1, GSTP1, H2AX, H2BC5, HAS2, HBG2, HLA-A, HLA-B, HLA-C, HP, HPX, HRG, HS6ST1, HSP90AA1, HSP90AB1, HSP90B1, HSPA4, HSPA5, HSPA8, HSPB1, HSPD1, HSPG2, HTRA1, HTRA3, IDH1, IGF2R, IGLL5, IGSF8, IL13RA2, IL1RAP, IL4I1, IQGAP1, ITGA1, ITGA2, ITGA3, ITGA4, ITGA5, ITGAV, ITGB1, ITGB3, ITGB5, ITIH1, ITIH2, ITIH3, ITIH4, ITIH5, JUP, KCTD12, KIF2B, KIF5A, KNG1, KPNB1, KRT1, KRT10, KRT14, KRT16, KRT17, KRT2, KRT5, KRT6A, KRT6B, KRT73, KRT8, KRT9, LAMA1, LAMA2, LAMA4, LAMB1, LAMB2, LAMC1, LAMP1, LAMP2, LAP3, LASP1, LCAT, LDHA, LDHB, LDLR, LGALS1, LGALS3, LGALS3BP, LMAN2, LOX, LOXL2, LRP1, LRRC15, LRRN4CL, LTA4H, LTBP1, LTBP2, LTF, LUM, MACF1, MAMDC2, MAN1A1, MAP1B, MARCKS, MDH1, MDH2, ME1, MFAP2, MFGE8, MGAM, MIF, MME, MMP1, MMP14, MMP2, MMP3, MOXD1, MPZL1, MRGPRF, MRPS22, MSN, MVP, MXRA5, MYADM, MYH7B, MYH9, MYL12A, MYL6B, MYO1B, MYO1C, MYO1D, MYOF, MZF1, NAGK, NAP1L1, NCAM1, NCSTN, NDRG1, NIBAN1, NIBAN2, NID1, NID2, NME1, NOTCH3, NPEPPS, NPTN, NQO1, NRP1, NT5E, NUAK2, OGN, OLA1, OMD, ORC2, P4HB, PAFAH1B1, PARK7, PCBP1, PCOLCE, PCYOX1, PDCD6IP, PDGFRB, PDIA3, PDIA4, PDIA6, PEBP1, PEPD, PFKP, PFN1, PGD, PGK1, PGLYRP2, PKM, PLA2G7, PLAUR, PLD5, PLEC, PLEKHO2, PLIN3, PLOD1, PON1, PON3, POSTN, POTEJ, PPARD, PPIA, PPIB, PRDX1, PRDX2, PRELP, PRG4, PRSS23, PSAP, PSMA2, PSMA5, PSMA6, PSMA7, PSMB5, PSMB6, PTGFRN, PTK7, PTX3, PXDN, PYGL, PZP, QSOX1, RAB10, RAB11B, RAB13, RAB15, RAB1A, RAB23, RAB2A, RAB35, RAB5C, RAB7A, RAC1, RALA, RAN, RAP1A, RAP2B, RBBP5, RCN1, RDX, RECK, RFTN1, RGS7, RHOA, RHOB, RHOC, RHOG, RIMKLB, RNH1, RP2, RPL11, RPL22, RPLP0, RPN2, RPS14, RPS16, RPS2, RPS3, RPS4X, RPS7, RPS8, RPSA, RRAS, RRAS2, RRBP1, RTN4, S100A10, S100A11, S100A4, S100A6, S100A9, SDC1, SDC4, SDCBP, SDK2, SEC31A, SEMA5B, SEPTIN6, SEPTIN9, SERPINA10, SERPINA7, SERPINB6, SERPINC1, SERPIND1, SERPINE1, SERPINE2, SERPINF1, SERPINF2, SERPING1, SERPINH1, SERPINI2, SET, SGCD, SHBG, SLC16A2, SLC1A4, SLC1A5, SLC25A3, SLC39A14, SLC3A2, SLC44A1, SLC44A2, SLIT2, SLIT3, SNX12, SOD1, SOD2, SPARC, SQSTM1, SRPX, SRPX2, SSC5D, ST13, STAT1, STEAP2, STIP1, STOM, STOML3, SUPT6H, SVEP1, SYNE2, SYPL1, TADA2B, TAF4B, TCHH, TCP1, TF, TFRC, TGFBI, THBS1, THBS2, THBS4, THY1, TIMP1, TIMP2, TKT, TLN1, TMBIM1, TMEM119, TMSB4X, TNC, TNFAIP6, TNFRSF11B, TNXB, TPBG, TPI1, TRAP1, TSPAN4, TTC39A, TUBA1B, TUBB, TUBB1, TUBB3, TUBB4A, TUBB4B, TUBB6, TXN, U2AF1L4, UBA1, UBA52, UCHL1, UGDH, UGP2, VAT1, VCAN, VCL, VCP, VDAC1, VDAC2, VIM, VTN, WARS1, WDR1, XPNPEP3, YES1, YWHAB, YWHAE, YWHAG, YWHAQ, YWHAZ, ZBTB37, ZNF829, ZSCAN18

Column: NIHMS2025373-supplement-4.xlsx-p_0_1_CD9-Ensembl_Gene_ID
Genes (11): ANGPTL2, ANXA6, APOA1, CD9, COL1A1, GSN, HBG2, KRT78, S100A6, SOD1, SOD3

Column: NIHMS2025373-supplement-4.xlsx-p_0_1_CD9-Gene_Symbol
Genes (12): ANGPTL2, ANXA6, APOA1, CD63, CD9, COL1A1, GSN, HBG2, KRT78, S100A6, SOD1, SOD3
